Paper: PMC6013378
Gene lists read by software from the paper's tables and supplementary files (Rummagene). Names were converted to human gene symbols, whatever the organism studied; row order is not kept.

Column: v1.xml-Table_1-Gene
Genes (21): ALG6 ALG8 ALG10 ALG13 DPM1 ALG3 RFT1 MPI DPAGT1 PMM2 DPM2 ALG12 ALG14 DPM3 ALG11 ALG1 DOLK MPDU1 ALG5 ALG2 ALG9
